Source: Rummagene, which extracts columns of genes from supplementary tables. Genes are given as human symbols even where the study used another organism, and not in the table's order.

Genes (5): ACE, BDNF, CLOCK, FADS1, FTO
Column: v1.xml-Table_1-Gene

Paper: PMC6300156
